Gene lists read by software from the paper's tables and supplementary files (Rummagene). Names were converted to human gene symbols, whatever the organism studied; row order is not kept.

Genes (7): SIRT1, SIRT2, SIRT3, SIRT4, SIRT5, SIRT6, SIRT7
Column: ACEL-20-e13301.nxml--Sirtuin
Caption: a screening for silencing factors in budding yeast thirty years ago (Rine et al., **1**)  Location, substrates, functions, and enzyme activities of different sirtuinsSIRT1SIRT2SIRT3SIRT4SIRT5SIRT6SIRT7

Paper: PMC7884050
